Paper: PMC7167246
Gene lists read by software from the paper's tables and supplementary files (Rummagene). Names were converted to human gene symbols, whatever the organism studied; row order is not kept.

Column: peerj-08-8912-s004.xlsx-sheet1-Supplementary_Table4_Human-specific_insertion_deletion_located_in_genes_associated_with_intelligence
Caption: we found 94 “prey genes” with 148 deletions and 144 genes with 298 insertions (**Table S4**)  Human-specific insertion/deletion locatedin genes associated with intelligence  Click here for additional data file
Genes (177): MACROD1, AKAP6, STAU1, ZNF385B, BANK1, DOCK2, VPS54, NEGR1, NEK4, TRIM37, KMT2E, LRPPRC, PRKAR2A, PAIP2B, SORCS3, TMOD3, FHIP1A, SLC4A10, GATAD2B, TSNARE1, DYSF, FUT8, NAV1, MAN2A1, STPG2, BLOC1S2, MARK3, FAM193A, RAB11A, TMOD2, ESRRG, CACNA2D3, JMJD1C, GNB5, DCC, SYT1, GRIA4, ARHGAP39, THSD7B, MYO6, EXOC4, CNBD2, NRXN1, AFF3, WDPCP, SLC35D2, ANKHD1-EIF4EBP3, RBM6, SRPK2, PAM, RNF4, ZNF584, APBA1, NFATC3, EP300, NTRK3, CDH9, PELI1, CALN1, IP6K2, GPD2, KDM4A, CACNA1E, SLC7A6, ST3GAL3, PDE1C, ADAM12, SCAND3, SCMH1, NRBF2, PPM1E, ZNF19, PPIP5K2, NUP160, PCDHA7, WBP2NL, FOXO3, TCF20, UMAD1, RFTN2, LMOD1, RERG, SREBF2, DBN1, OSBP2, IHO1, ATXN2, PCGF3, INO80, ZNFX1, THRB, GRIN2A, IGSF9B, STAG1, ARFGEF2, FBXL17, PRKD1, AUTS2, GLDN, KLHL29, AFG1L, CHUK, SND1, CACNA1I, NCAM1, PHF20, ARID1B, DPYD, SHISA9, PDE4D, GRID2, ELAVL2, TEX14, NUP210L, IGF2BP1, CDKAL1, SH3GL1, PITPNM2, DDX27, XRCC6, ARL13B, WRN, RNF123, RBFOX1, ABCB9, PLCL2, ARHGAP15, ARIH2, ERLIN1, SNX29, HSF5, GABBR1, UBE2E1, FOXP1, ZC3H7B, NDUFA6, QRICH1, COL11A1, RIMS2, PTPRO, STAB1, RBMS1, PCDH17, TTLL7, SLC27A5, CADM2, ALMS1, DMXL2, UGP2, RTF1, EEA1, REEP3, SLC22A23, DPP8, TFDP2, MBNL2, ZNF638, ADCY2, CDH8, OR5V1, PLCL1, HMGN1, TNRC6A, GBF1, SKAP1, MAST3, CPEB1, NREP, OR11A1, TET2, PCCB, CLSTN2, PREX1, SFMBT1, RHOA, VWA5A, MYBPHL

Column: peerj-08-8912-s003.xlsx-Sheet1-Supplementary_Table3_Human-specific_STRs_located_in_the_genes_associated_with_intelligence
Caption: whether there were human-specific variations hit by “bait genes”, thus generating the “prey genes” (**Tables S3**)  Human-specific STRs located in the genes associated with intelligence  Click here for additional data file
Genes (90): AFF3, PRR7, GRK6, BRWD1, HSF5, RBFOX1, ARID1B, CACNA1E, CRTC2, RERG, CALN1, FNBP4, PAK4, GNAI2, EXOC4, FAM193A, THSD7B, ABCB9, KLHL29, SHISA9, RUNX1T1, APBA1, MSL2, CACNA2D3, CACNA1I, STAB1, GATAD2B, GABBR1, EP300, CLSTN2, NCK1, PCGF3, INO80, SH2B3, TSNARE1, ARIH2, PPP1R16A, DCC, DPYD, KMT2D, AUTS2, CELF1, PAM, PCCB, TCF20, FOXP1, PDE1C, TRIOBP, MST1R, ZC3H7B, CNBD2, NTRK3, DUS2, CIMIP7, RBM6, RNF123, FUT8, SORCS3, NCAM1, ALMS1, MACROD1, PLCL1, SLC39A8, PRKD1, PHF20, NUP210L, SPATS2L, ARHGAP15, GRID2, NEGR1, CDH8, PDE4D, ARFGEF2, AKAP6, UMAD1, PREX1, TAB1, IGSF9B, NAV1, CADM2, NRBF2, GRIA4, SNX29, BANK1, ARHGAP39, HDGFL2, DNAH1, GRIN2A, TNRC6A, TNIP2

Column: peerj-08-8912-s002.xlsx-Sheet1-Supplementary_Table2_list_of_the_549_Bait_Genes
Caption: in more than one study removed. We took these 549 genes as “bait genes” (**Table S2**)  List of the 549 Bait Genes  Click here for additional data file
Genes (534): FOXO6, PCDHA2, RABEP2, ERLIN1, AUTS2, ZFTRAF1, GJC1, ESRRG, HCRTR1, NTRK3, BCL11A, PBRM1, NISCH, USP19, B4GALT2, CPEB1, SLC22A23, NREP, SLC4A9, GABBR1, PPP1R16A, WDR55, RFT1, C3orf62, HARS2, APOBR, CEP57, DYSF, VWA5A, BNIP3, ARHGAP39, ZMIZ2, IMPDH2, ZMAT2, CD14, IPO13, NFS1, SLC39A8, TUFM, PURB, GGNBP2, PPIA, SLC27A5, SH3GL1, IER5L, ARID1B, FHIP1A, RPL15, TRMT61A, TNRC6A, AMT, XRCC3, MAST3, UGP2, CDC42, NPAS1, SEPTIN4, IGF2BP1, CUEDC2, MYH15, SLC7A6OS, RAPSN, NRXN1, GNL3, ZSCAN12, SLC39A13, ARL13B, NT5DC2, ZBTB45, SLC39A1, CYSTM1, THRB, CHST10, MAN2A1, EFTUD2, DOCK2, SPNS1, GPX6, BTN3A2, GLDN, SPATS2L, CALN1, SCAND3, DPYD, SEPTIN3, C8orf82, PITX3, TMCO6, PTPA, AFG1L, EXD2, SYNGR1, MTMR2, DAZL, ELAVL2, CDH8, PHF20, OGFOD2, RNF43, FOXH1, NDUFS3, MYO19, MGAT3, KMT2E, ZNF385B, SCG3, BANK1, DENND4B, GRID2, BTN3A1, GPT, ZNF184, RIMS2, IK, CHMP2A, AKTIP, PTPRO, TRAIP, ARMH3, CREB3L4, NFIX, TSHZ3, LRRC24, ARIH2, GPD2, ATXN2L, DHFR2, CNBD2, CCDC71, PCDHA1, NCK1, CTPS1, GMPPB, COL11A1, NFATC3, HHLA2, RUNX1T1, QRICH1, CLN3, TANK, DALRD3, ACO2, CRTC2, DDX27, CYB561D1, ARPP21, JTB, RBM12, APBA1, SLC26A6, KLHDC8B, WDR6, DAG1, TMEM160, DPP4, SGF29, SREK1IP1, NSF, RHEBL1, MSL2, HMGN1, P4HTM, TEF, ZNF800, AGBL2, RBM5, ANKHD1, SHISA8, HARS1, ITIH1, NFATC2IP, PFDN1, DDN, PPP2R2D, TRIM37, GCAT, PCDH17, RERG, ZNF638, NPM3, CDC14B, SPCS1, SEMA3F, RBM39, CADM2, TCF20, OR5V1, ZNF132, DHRS11, PHETA2, NAV1, TEX14, PPM1E, PAX4, STAU1, NPIPB8, GIN1, PLCL2, IP6K1, MEF2C, COA8, SCMH1, SKAP1, RHOA, SULT1A2, BRWD1, BSN, RAB11A, SLC35G2, DNAH1, KLHL29, MTMR4, DND1, NOVA1, KMT2D, CD19, ZNF367, SFMBT1, CKB, DLL4, TTC29, SH2B1, ZNF391, PLEKHG7, GPX1, ZFYVE1, LDB1, CLSTN2, SMIM45, THSD7B, NPRL2, TUSC2, SULT1A1, CSE1L, ESRP2, KDM4A, LAMB2, L3MBTL2, MFSD2B, SIX3, ZNF821, HSF5, TET2, EEA1, CACNA2D2, ROMO1, AKAP6, FAM193A, AMIGO3, MON1A, TMEM170B, SHISA9, PCDHA4, STAB1, SMDT1, TTLL7, AFF3, IVD, H1-0, PCDHA7, ARTN, ZNF446, SHISA4, OSBP2, PAK4, RECQL4, STPG2, XRCC6, PELI1, CWF19L1, NICN1, ATP6V0B, GATB, PAM, GRIN2A, PRKAR2A, PAIP2B, DCC, RBFOX1, GNB5, GPR26, PCCB, ATXN1L, FOXP1, IHO1, MRM1, GRK6, NSUN3, UBXN2A, FBXL17, ZNHIT3, NOL12, METTL13, IGDCC4, PSMC3, DCAF16, COL16A1, PPIP5K2, SAXO2, IL27, MBNL2, WDR82, CELF1, TCTA, SCAND1, NDUFA2, ERICH2, EXOC4, ITIH3, CENPO, IST1, RFTN2, MORC2, MTSS2, PRKD1, APEH, GBF1, CCDC134, CDH9, SUPT4H1, PCDHA5, UBE2E1, APBB3, STAG1, ATXN2, VAMP4, RAD51C, PREX1, BAG5, PSMA5, PFKFB4, PROS1, REEP3, MPHOSPH9, DOLPP1, TSNARE1, CACNA2D3, IPO9, TOMM40, DMXL2, LMOD1, UBD, WNT4, VPS54, DENND4A, HDGFL2, MYBPC3, SYT1, ANAPC4, SRA1, GLCCI1, PSMG1, SLC7A6, NR1D2, DCAF4, SND1, KCNJ3, NAGA, GATAD2B, ATAD2B, SORT1, SRPK2, PEF1, ZNF324B, C1QTNF4, TFDP2, H2AZ2, ANKHD1-EIF4EBP3, PDE1C, LRPPRC, ZNF584, EPHA3, GRIA4, PSD, USP4, RNF4, UQCC5, RBM6, WNT3, ADCY2, BTN1A1, TMEM89, LAT, TMOD2, NDUFA6, ITIH4, SYPL2, POM121L2, GNAT1, PLA2G15, SGCZ, KMT5A, PTCH1, ARHGAP15, SKA2, MARK3, FSCN3, MST1, RNF123, SORCS3, FUT8, SLC4A10, PHF5A, PCGF3, CDK2AP1, DUS2, TTC21B, BTN2A1, AMIGO1, NAT8, TRIOBP, GCC1, CYP2D6, IP6K2, ABCB9, WBP2NL, NUP160, DBN1, CIMIP7, PHGR1, NCAM1, PRR7, GAD1, STIMATE-MUSTN1, MYO6, PTPRF, PIGW, LONRF2, ATXN7L2, NCAPG, BLOC1S2, ZNFX1, ADAM12, PCDHA3, CACNA1I, PCDHA6, FAM76B, MYBPHL, MST1R, FNBP4, NFKB2, EP300, CHADL, CAMKV, OGA, CACNA1E, MAPT, PITPNM2, SNX29, ARL6IP4, SMPD3, ZNF322, GNAI2, RBL2, PRMT7, ZNF19, PHF7, POU3F2, ST3GAL3, UMAD1, WDPCP, FOXO3, IGSF9B, PIK3R2, TRIM27, SBK1, MACROD1, TNIP2, PDE4D, LRRC14, SLC25A20, CDKAL1, ATP2A1, SREBF2, DPP8, NKIRAS1, NEK4, SH2B3, HBEGF, NUPR1, MTRFR, ZC3H7B, PLK2, PPP2R3A, PRKAG1, LCORL, SBNO1, AP3B2, CRAT, CHP1, OR12D3, ALMS1, WRN, SLC35D2, CDHR4, ABT1, HABP4, ARFGEF2, STIMATE, CHUK, BTN3A3, ACP7, TMOD3, INO80, SATB2, OR11A1, KCNIP2, MZF1, NEGR1, PPA2, MTCH2, MSANTD4, GLT8D1, CPNE1, RBMS1, DISP2, PTPMT1, CALU, CELSR3, NRBF2, FBXL15, PLCL1, JMJD1C, NPIPB9, SPI1, NCKIPSD, TAB1, RTF1, NUP210L, MIEF1, UBA7, CYP2D7, VAC14, KLC1

Column: peerj-08-8912-s005.xlsx-Sheet1-Supplementary_Table5_inversions_in_human_chimpanzee_or_orangutan_located_in_genes_associated_with_intelligence
Caption: there were human-specific variations hit by “bait genes”, thus generating the “prey genes” (Tables S3–**S5**)  Inversions in humans, chimpanzees and orangutans located in genes associated with intelligence  Click here for additional data file
Genes (26): ATXN2L, MAPT, CHADL, CLN3, PTCH1, CDH9, TNRC6A, AUTS2, SRPK2, CSE1L, NPIPB9, ZNHIT3, DOCK2, GRK6, AFF3, STAG1, MTSS2, SYT1, COL11A1, MACROD1, ACP7, CPEB1, SAXO2, CACNA2D3, GRID2, ADAM12
